Paper: PMC12566618
Gene lists read by software from the paper's tables and supplementary files (Rummagene). Names were converted to human gene symbols, whatever the organism studied; row order is not kept.

Column: pathogens-14-01071.nxml-Table_1-Gene
Genes (10): CCL5, GAPDH, IFIT1, IFIT2, IFITM3, IL6, IPO8, ISG15, ISG20, OASL
